Paper: PMC11982283
Gene lists read by software from the paper's tables and supplementary files (Rummagene). Names were converted to human gene symbols, whatever the organism studied; row order is not kept.

Column: 41598_2025_Article_97416.nxml-Table_1-Gene
Genes (6): CLSTN1 DLD KCNJ11 MLX RELA ULK1

Column: 41598_2025_97416_MOESM1_ESM.xlsx-Supplementary_Table_S1-Table_S1_Results_of_pleiotropy_test
Genes (17): ANPEP BMP8A C4A CAMKK2 CHL1 DLK1 FBLN7 ICAM2 KBTBD8 LTA MAP3K13 P2RX4 PAM PLA2G7 PPP3CA SLCO3A1 SLCO4C1

Column: 41598_2025_97416_MOESM1_ESM.xlsx-Supplementary_Table_S2-Table_S2_Results_of_heterogeneity_test
Genes (21): ANPEP BMP8A C4A CAMKK2 CHL1 DLK1 FBLN7 GPC2 HMGCR ICAM2 KBTBD8 LTA MAP3K13 MINK1 P2RX4 PAM PDCD4 PLA2G7 PPP3CA SLCO3A1 SLCO4C1

Column: 41598_2025_97416_MOESM1_ESM.xlsx-Supplementary_Table_S3-Table_S3_Results_of_steiger_filtering
Genes (41): ANPEP APOM BMP8A C4A CAMK2G CAMKK2 CCNE2 CHL1 CHUK CLSTN1 DLD DLK1 ENHO FBLN7 GP1BA GPC2 HMGCR ICAM2 KBTBD8 KCNJ11 KCNK5 KLHL18 LTA MAP3K13 MAPK3 MINK1 MLX P2RX4 P2RX5 P2RY2 PAM PDCD4 PLA2G7 PPP3CA RANBP2 RELA SLC22A3 SLC6A12 SLCO3A1 SLCO4C1 ULK1

Column: 41598_2025_97416_MOESM1_ESM.xlsx-Supplementary_Table_S3-Unnamed_2
Genes (41): ANPEP APOM BMP8A C4A CAMK2G CAMKK2 CCNE2 CHL1 CHUK CLSTN1 DLD DLK1 ENHO FBLN7 GP1BA GPC2 H4C5 HMGCR KBTBD8 KCNJ11 KCNK5 KLHL18 LTA MAP3K13 MAPK3 MINK1 MLX P2RX4 P2RX5 P2RY2 PAM PDCD4 PLA2G7 PPP3CA RANBP2 RELA SLC22A3 SLC6A12 SLCO3A1 SLCO4C1 ULK1
